Paper: PMC10651996
Source: Rummagene, which extracts columns of genes from supplementary tables. Genes are given as human symbols even where the study used another organism, and not in the table's order.

Column: 41598_2023_46560_MOESM1_ESM.docx-0-Gene
Caption: HNSCC cell lines (Cal-**2**)  Supplementary Information
Genes (7): CSNK1E, DBP, PER1, RORB, SKP1, PER3, PER2

Column: 41598_2023_46560_MOESM1_ESM.docx-4-Gene
Caption: HNSCC cell lines (Cal-**2**)  Supplementary Information
Genes (502): VPS4B, PGM2L1, ENPP5, DCBLD2, CADM2, FBXO21, TMBIM6, TMF1, SUCO, PHF6, NUP50, RHOBTB1, PHTF2, PHLPP2, HBP1, KLF3, TULP4, FNDC3A, GIGYF1, GOLGA1, PANK3, CHAF1A, EEIG1, BTBD7, VPS26A, RRN3, FJX1, CCDC71L, LYSMD3, FBXW7, TMEM167A, VPS13C, TP53INP1, E2F6, TEF, LDLR, LAPTM4A, GBF1, NUMB, FMNL2, SAMD12, CLOCK, CIC, GREM2, RAB10, NIN, UNK, ORMDL3, PKNOX1, FOXO3, LRRC59, CTBP1, CCND1, CRY2, SCAMP5, MASTL, AKAP11, SYDE2, TKT, LPGAT1, SMAD5, BNIP2, PRR14L, NCOA2, RB1, ANKH, ZNFX1, PPP2R2A, NOL9, FBXO48, SFT2D3, DNAJB9, ANKRD13C, ZBTB9, NFAT5, PLXNA1, CEP97, MYO1B, ARF1, PHF19, CPEB3, BAZ2B, ERGIC2, KPNA2, TADA2B, KCNJ2, SLC1A5, MYLIP, ITPR1, SNTB2, FYCO1, REV3L, ZNF532, TNFAIP1, USP3, KLHDC10, EIF4G2, FOXD4L4, CSE1L, ANKRD50, ARHGAP12, EXOC5, ANP32B, KIT, TRIP10, ZNRF2, NFIA, HIF1AN, RNF138, SP1, NF2, YBX1, MAP2K4, CEP170, UBXN2A, NUP35, PFKP, PCMTD1, TMEM131L, BICD2, SPOPL, TRIM36, NABP1, AKT3, RAP2C, RPS6KA5, PAX3, RGMB, CREBL2, SLC25A36, STK40, SLAIN2, TENT5C, BCL2L11, NACC2, GAB1, LASP1, RASA1, HSPA8, PPP6C, GNB5, PXN, RUNX3, SMOC1, BTG2, TSG101, ZNF215, FOXD4L5, NRIP3, CYB5A, EIF1AX, LIMA1, POLQ, TET3, PPP1R3B, VAMP2, NRBP1, GID4, ARID4B, ACSL4, ELK4, MINK1, CNIH1, OCRL, KIF23, MAP1B, TMEM64, CFAP263, MITF, HSP90B1, RUFY2, CNOT6L, ESRRA, ITCH, RBL2, CENPQ, HYCC2, GALNT7, RLIM, EDEM1, TGFBR2, UBE2Q2, FAM117B, MAPRE3, SMU1, DYNC1LI2, SELE, STC2, PARD6B, G6PD, MAPK1, VMA21, ZBTB18, TNKS2, ZNF282, RREB1, YTHDF3, YWHAE, ZBTB47, RABEP1, S1PR1, ARHGAP35, FBXL5, IGF1R, ATAD2, ANKIB1, TOB1, BBX, EFCAB14, FOXJ2, SESN3, BCL11B, PRKCE, CNOT7, RAB22A, FOXJ3, ZFYVE21, GLIPR1, KLF10, REST, ZBTB4, SEMA4B, CAPRIN2, KLHL28, OSTM1, ABCB9, DDHD1, SPRYD4, PIP4K2C, CERCAM, GJA1, HOXC13, MFF, GNS, TBXA2R, PGD, POLR3G, PAX6, TPPP, LIMCH1, SNRK, SLC25A32, ECHDC1, NCOA3, RAB5B, BSCL2, BAK1, NR2C2, GNAQ, EEA1, SLC12A5, ZFYVE9, NIBAN1, RSBN1, EOGT, WASL, JARID2, MCC, SSX2IP, CRK, GTF2E1, SMARCB1, SOX4, ANKRD33B, NUFIP2, RAD23B, ARID1B, LATS2, MORF4L1, MTF1, E2F5, EPHA4, SERTAD3, STK17B, ANP32E, KLHL20, FOXQ1, NPAT, RNF4, SOX11, GPD2, PTPDC1, GPBP1L1, ABHD2, MCL1, FNBP1L, JAZF1, CFL2, C11orf24, PPP6R3, HIF1A, CHD9, SLC22A23, GOLGA8B, GOLGA3, RAB11FIP1, CERS2, ZNF805, SFRP1, GLO1, EGLN3, KLHL15, ABCA1, STX6, EPB41L3, ATL3, STAT3, PARP1, RIF1, FRS2, RRAS2, ZNF280B, RAPGEF4, GOLGA8J, ZNF365, PLEKHA1, TXLNA, ZDHHC5, E2F2, RPA2, MKNK2, PXK, KATNAL1, RHOC, PPP3R1, FZD3, PTAR1, TRAPPC14, MIDN, SMARCD1, PAFAH1B1, RRM2, CLIP4, ZNF800, ZNF326, RUNDC1, GTF2A1, CFTR, PTEN, FRMD6, UBXN4, MTMR3, USP28, YIPF4, RORA, DDX3X, DPYSL2, YOD1, SHOC2, ARHGAP1, SGTB, SCAMP2, ARID1A, LIMK1, PLEKHO2, PAX9, COX20, CDC27, PDPN, MAP3K3, DR1, PPP1R37, TMEM123, ARAP2, EIF4H, TRIM37, MOAP1, PIP4K2A, FOXD4L1, HAS2, ZFYVE26, UXS1, SLC16A9, TWF1, ATG16L1, MIMS1, MLLT1, AGO1, MCOLN2, KMT2B, CMPK1, TOPORS, CCNT1, ZBTB7A, CNNM4, MSMO1, FNIP1, TOX, FBXO31, PITPNA, SLX4, AGO4, MZT1, HNRNPDL, NKIRAS1, REEP3, CREB1, NAGK, GEMIN2, SEMA7A, FASLG, TBC1D8, CYBRD1, ZFC3H1, OXR1, FCHO2, PLS1, LHFPL2, DUSP2, TNFRSF21, NETO2, RRAGD, HMGB3, BRMS1L, MEF2C, MATR3, USP32, SIK1, INSIG1, SLK, FEM1C, UTRN, ELAVL2, PPP1R15B, ANKRD12, GFPT2, DNAJC27, DENND11, SINHCAF, AKTIP, ANKRD52, RBBP7, KIAA0513, IL6ST, MED19, KRAS, TANC1, C19orf12, U2SURP, BTG3, CCSER2, F3, UBE2Z, JAK1, DYRK2, RALGAPB, FOXD4, BDNF, SPRED1, GOLGA8A, BLTP1, CAPN15, ECT2, CEP57, PTGFRN, BMPR2, NUP43, PTPN4, TENT4A, ZNF202, DORIP1, NHLRC3, CNEP1R1, SACS, SALL3, PRDM1, HMBOX1, TMEM245, CDKN1A, EZH1, FOXO1, RHOB, ULK1, LMO2, KDM1A, HAUS8, KIF5B, MAP3K2, SQSTM1, TMEM127, DDX5, ITPRID2, PTBP2, PTGS2, DUSP5, ZC3H12C, CIT, SP3, TXNIP, EIF5A2, WAC, PER2, WEE1, WDR37, HIVEP1, ATG14, KLF13, CHIC1, DENND5B, CCND2, FOXN2, E2F1
